Gene lists read by software from the paper's tables and supplementary files (Rummagene). Names were converted to human gene symbols, whatever the organism studied; row order is not kept.

Genes (12): TXNIP KCNQ2 CRYBG2 HSPA2 OLAH RAET1E IL11 ALPG KLK1 SUSD2 NES MFAP5
Column: 12885_2015_Article_1366.pdf-2-Gene

Paper: PMC4419442
